Paper: PMC3593187
Gene lists read by software from the paper's tables and supplementary files (Rummagene). Names were converted to human gene symbols, whatever the organism studied; row order is not kept.

Column: vetrec-2012-101125.nxml--Unnamed_0
Caption: this was a problem to the client are summarised and compared with consultation discussions (**Table 2**)  Summary of behaviour problems recognised by clients and whether mentioned in consultationClient IDC1C2C3C4C5C6C7C8C9C10C11C12C13C14C15C16C17
Genes (10): C6, C4A, PLAC8, C12orf57, C5, SUPT20H, C9, C2, C7, C3
